Gene lists read by software from the paper's tables and supplementary files (Rummagene). Names were converted to human gene symbols, whatever the organism studied; row order is not kept.

Genes (6): SF3B1, ASXL1, TET2, JAK2, DNMT3A, TP53
Column: main.nxml-Table_1-Gene

Paper: PMC11977166
